Gene lists read by software from the paper's tables and supplementary files (Rummagene). Names were converted to human gene symbols, whatever the organism studied; row order is not kept.

Genes (28): COL6A1, COL6A2, CPAMD8, CSMD3, DRAM1, FTCD, GJD2, GNPTAB, HAUS8, HNF4G, IGF1, MCM3AP, MYO9B, NCAM2, NELL1, NUP37, PARP12, PARPBP, PCDH18, PLXND1, PMCH, POFUT2, STXBP6, TBXAS1, TMCC1, TPK1, USE1, WASHC3
Column: 12863_2016_430_MOESM8_ESM.xlsx-Sheet1-Unnamed_1

Paper: PMC5002100
